Paper: PMC7285613
Source: Rummagene, which extracts columns of genes from supplementary tables. Genes are given as human symbols even where the study used another organism, and not in the table's order.

Column: 13287_2020_Article_1707.nxml--Targets
Caption: equal number of cells during RNA extraction. The primer sequences are shown in Table **1**  RT-qPCR primersmiR-22-3pRUNX2OPNOCNFTOU6GAPDH
Genes (5): BGLAP, FTO, SPP1, RUNX2, GAPDH
